Gene lists read by software from the paper's tables and supplementary files (Rummagene). Names were converted to human gene symbols, whatever the organism studied; row order is not kept.

Genes (5): C4A C2 C5 C3 C6
Column: RA-010-C9RA10677D.nxml--Compound
Caption: Sk-Ov-3, MGC-803, A549 and NCI-H460 cancer cells as compared to the corresponding ligands L1/L2 (**Table 1**)  IC50 (μM) of L1/L2 and the activity of two groups of complexes against different cancer cell lines. Cells were treated for 24 hL1L2C1C2C3C4C5C6Cisplatin

Paper: PMC9049676
